Paper: PMC10855484
Gene lists read by software from the paper's tables and supplementary files (Rummagene). Names were converted to human gene symbols, whatever the organism studied; row order is not kept.

Column: ijms-25-01522.nxml-Table_2-Gene
Genes (5): DSCAML1 HRAS LNP1 MUC21 TAS1R3
